Paper: PMC5072690
Source: Rummagene, which extracts columns of genes from supplementary tables. Genes are given as human symbols even where the study used another organism, and not in the table's order.

Column: pone.0165115.s002.docx-0-Gene
Caption: values in unwounded skin. The sequences of the primers used are described in the **S1 Table**  Primer sequences.(DOCX)  Click here for additional data file
Genes (5): MPO, HMBS, VEGFA, NOS3, CCL2
